Paper: PMC11375560
Gene lists read by software from the paper's tables and supplementary files (Rummagene). Names were converted to human gene symbols, whatever the organism studied; row order is not kept.

Column: jcav15p5230.nxml-Table_1-Gene; jcav15p5230.nxml-Table_2-LOX_family_members
Genes (5): LOX LOXL1 LOXL2 LOXL3 LOXL4
